Gene lists read by software from the paper's tables and supplementary files (Rummagene). Names were converted to human gene symbols, whatever the organism studied; row order is not kept.

Genes (18): BAX BID CASP9 CYC1 FOXA2 HAP1 KIF5C MAP2 PINK1 PPP2CA PRKACA PRKACG SQSTM1 TECPR2 TH TUBB3 WDR24 WDR45
Column: mmc1.pdf-7-FADD; mmc4.pdf-66-FADD

Genes (14): BAX BID CASP9 CYC1 HAP1 KIF5C PINK1 PPP2CA PRKACA SQSTM1 TECPR2 TH WDR24 WDR45
Column: mmc1.pdf-8-FADD; mmc4.pdf-67-FADD

Paper: PMC11148862
